Source: Rummagene, which extracts columns of genes from supplementary tables. Genes are given as human symbols even where the study used another organism, and not in the table's order.

Genes (16): AKT1, EZH2, ITM2B, LMO7, LRRC1, NEK2, NF1, PDCD4, PTEN, PUM2, SATB2, SOCS3, SOCS5, TET2, TJP1, TLR8
Column: main.nxml--Target
Caption: in LC proliferation and survival, angiogenesis, invasion, metastasis, epithelial-mesenchymal transition (EMT), and therapy resistance (**Table 1**)  The biological functions of EV ncRNAs in LCSOCS5PDCD4TLR8ZO-1SATB2LMO7–PTENPUM2TGFbetaR1ITM2BCCNE1/2LRRC1TET2SOCS3TGFbetaRIINF1AKTNEK2mTORRCAN1.4miR-326miR-638miR-934miR-203EZH2miR-29-3pmiR-296miR-182/miR-217

Paper: PMC8908047
